Paper: PMC9085495
Source: Rummagene, which extracts columns of genes from supplementary tables. Genes are given as human symbols even where the study used another organism, and not in the table's order.

Column: RA-008-C8RA03565B.nxml--H
Caption: (2) are joined into infinite chains by means of O–H⋯O hydrogen bonds (Fig. 7, **Table 2**)  Hydrogen bond data (Å, °) with s.u.'s in parenthesesaH1OH6H12H1CH1DH1BH10H1AH3
Genes (6): H1-0, H1-1, H1-2, H1-3, H1-5, HMX1
